Source: Rummagene, which extracts columns of genes from supplementary tables. Genes are given as human symbols even where the study used another organism, and not in the table's order.

Genes (14): CPT1A, IL10, LRP1, MMP2, MMP9, NOS2, NOS3, NOX4, PDK4, PGK1, PRDX2, SLC2A4, SOD2, TIMP1
Column: JAH3-14-e040214-s001.pdf-0-Gene_transcript

Genes (10): CPT1A, IL10, LRP1, MMP2, MMP9, NOS2, NOS3, PDK4, SLC2A4, TIMP1
Column: JAH3-14-e040214-s001.pdf-2-Infarct_zone

Genes (13): CPT1A, IL10, LRP1, MMP2, MMP9, NOS2, NOS3, NOX4, PDK4, PRDX2, SLC2A4, SOD2, TIMP1
Column: JAH3-14-e040214-s001.pdf-4-Remote_zone

Paper: PMC12229191
